Source: Rummagene, which extracts columns of genes from supplementary tables. Genes are given as human symbols even where the study used another organism, and not in the table's order.

Genes (35): C2CD5 CLASP2 CRELD1 EMD FIG4 GPR85 HAPLN1 IFITM2 IFITM3 IL1R1 IPO13 KLF9 MAPK4 MPDZ OSMR PBXIP1 PECAM1 PLA1A PLEKHA1 PLP1 PNP PTPRD RHOC RPL23A RPS2 RPSA SEC14L4 SERPING1 SLC14A1 TAGLN2 TGM2 TNFRSF1A TUBE1 VWF YBX3
Column: 41398_2021_1421_MOESM5_ESM.xlsx-rat-human_concordant-Gene
Caption: Supplementary Table S4

Paper: PMC8170676
